Paper: PMC8606247 (part 2 of 2)
Source: Rummagene, which extracts columns of genes from supplementary tables. Genes are given as human symbols even where the study used another organism, and not in the table's order.

Column: NIHMS1751634-supplement-3.xlsx-downregulated_genes-ID
Caption: least two-fold with adjusted p values less than 0.001 (Figure 3B; Data S1 and **S2**)
Genes (955): AARSD1, ABCB9, ABCC8, ABCD2, ABCE1, ABHD10, ABHD2, ABI3, ACACA, ACAD8, ACE, ACKR2, ACKR4, ACOT7, ACOX2, ACSM5, ACTA2, ADAM22, ADAMTS15, ADAMTS6, ADAMTS8, ADAT2, ADCK1, ADD2, ADGRA3, ADISSP, ADORA1, ADORA3, ADRA2B, AKAP19, ALDH1B1, ALDH3A2, ALDH5A1, ALK, ALKBH8, AMDHD1, AMER1, AMIGO1, AMOTL1, ANAPC1, ANAPC7, ANGPT1, ANGPT4, ANKRD13B, ANKRD63, ANKS6, ANLN, ANO5, ANOS1, APEX1, APOBEC3B, AQP8, ARHGAP11A, ARHGAP15, ARHGDIB, ARHGEF28, ARMC6, ASB13, ASF1B, ASPM, ASPNAT, ASRGL1, ATAD3A, ATAD3B, ATIC, ATM, ATP2B2, ATP2B3, ATP8B1, ATP9A, ATR, AURKB, AWAT2, B3GALNT1, BAG2, BARD1, BBS5, BCKDHB, BICD1, BICDL1, BIRC5, BIVM, BLNK, BRCA1, BRIP1, BUB1, BUB1B, C10orf105, C11orf21, C16orf89, C18orf54, C1QC, C1QTNF4, C1orf162, C2CD2, C5, C5orf34, C8orf33, CABLES1, CACNA2D3, CAD, CALCR, CALHM1, CALM2, CAMK2B, CAMKMT, CAND2, CAPN11, CARD11, CARD9, CASS4, CAVIN2, CC2D2A, CCDC102B, CCDC152, CCL2, CCL7, CCNA2, CCNB1, CCNB2, CCND2, CCNE2, CCSER1, CD101, CD163, CD163L1, CD180, CD1A, CD1C, CD1D, CD200R1, CD300LB, CD302, CD36, CDC20, CDC25A, CDC45, CDC6, CDC7, CDCA2, CDCA5, CDCA7, CDCA7L, CDCA8, CDH1, CDH13, CDH5, CDK1, CDKN3, CDR2, CDT1, CEBPA, CENPA, CENPE, CENPF, CENPH, CENPI, CENPK, CENPM, CENPP, CENPU, CENPV, CENPW, CEP55, CEP78, CEP83, CERKL, CERS1, CFAP61, CFAP97, CHAC2, CHRD, CHST13, CHTF18, CIITA, CIP2A, CIROZ, CKAP2L, CLCN4, CLCN5, CLEC10A, CLIC6, CLSPN, CLSTN3, CMBL, CMKLR1, CMSS1, CMTM8, CNTRL, COL23A1, COLQ, COPG2, COQ3, COTL1, CPAP, CPNE9, CR1, CRHR2, CROT, CRTAM, CRYBB1, CTDSPL, CTPS1, CTU2, CXADR, CYP19A1, CYP2U1, CYP4V2, CYP4X1, CYSLTR1, DAPL1, DCAF13, DCLK2, DCLRE1A, DDIAS, DDO, DDX10, DDX28, DEF6, DEPDC1, DEPDC1B, DEPDC7, DGLUCY, DHRS4L2, DHX35, DHX57, DIAPH3, DLGAP3, DLGAP5, DNA2, DNAAF10, DNAH14, DNAI3, DNASE1L3, DNASE2B, DOLPP1, DPH2, DPH5, DRC10, DSCC1, DTL, DUS2, DUSP19, DYNC1I1, DYNC2H1, DYNLT5, E2F1, E2F2, E2F8, EARS2, EBNA1BP2, EDA, EDA2R, EDDM13, EEF2K, EEF2KMT, EFR3B, EHHADH, EIF2B3, ELAC2, ELOVL5, ELP1, EME1, EML6, EMX1, ENC1, EPHB6, EPHX4, ERCC2, ERCC6L, ERCC8, ESCO2, ETNK2, ETV5, EVL, EYA2, F13A1, FA2H, FAIM2, FAM111B, FAM124B, FAM131B, FAM78A, FAM81A, FAM86B1, FANCA, FANCB, FARSB, FAT1, FBP1, FBXO38, FCER1A, FCGBP, FCGR1A, FCMR, FCN1, FCRL6, FDXACB1, FECH, FFAR4, FGD2, FGD4, FGD5, FGL2, FKBP5, FKBP7, FKTN, FLI1, FLRT2, FMO1, FN1, FOXM1, FOXO6, FPR1, FPR3, FRMD4A, FSAF1, FUT7, FYB1, GAL3ST4, GALM, GALNT12, GALNT5, GALNT9, GAS7, GASK1A, GATM, GCNT1, GCSH, GDAP1, GEN1, GFI1, GFM1, GGTA1, GIMAP1, GIMAP2, GIMAP4, GIMAP6, GIMAP7, GINS1, GINS2, GLMN, GLYAT, GPA33, GPAT2, GPATCH4, GPD1, GPD1L, GPLD1, GPR27, GPR34, GPR65, GPR82, GPR85, GRIN3A, GSDMA, GSG1, GTF2H2, GTSE1, GUF1, HACD2, HADH, HAGHL, HAMP, HASPIN, HEATR1, HEATR3, HELLS, HERC2, HGF, HGH1, HHEX, HIBCH, HIVEP3, HJURP, HK3, HLA-DMB, HMBS, HMMR, HOXB6, HPGDS, HRH2, HRH4, HS3ST1, HS3ST2, HS6ST1, HSD17B10, HSPA8, HSPB8, HTR2A, HVCN1, IFI44, IFIT1, IFIT2, IFRD2, IFT122, IGFLR1, IGSF21, IGSF22, IGSF6, IKBKE, IL21R, IL27RA, IMPA2, IMPACT, INKA1, INKA2, INPP4A, INSM1, IPCEF1, IPO11, IRAG1, IRAG2, IRAK1BP1, IRS1, ISM1, ISOC2, ITGA11, ITGA3, ITGA4, ITGA6, ITPRIPL1, IVD, JPH4, KAT2A, KATNAL2, KCNA2, KCNAB1, KCNF1, KCNJ1, KCNJ2, KCNJ5, KCNMA1, KCNQ4, KCNQ5, KCTD1, KCTD12, KDM8, KDR, KEL, KIAA0513, KIAA0586, KIAA1210, KIAA1549, KIF11, KIF14, KIF15, KIF18A, KIF18B, KIF20A, KIF20B, KIF21A, KIF22, KIF23, KIF24, KIF2C, KIF4A, KIFC1, KLHL20, KLHL32, KLHL42, KLK13, KLRG1, KNL1, KNOP1, KREMEN2, KRT79, L3HYPDH, L3MBTL2, LDLRAP1, LETM1, LGALS2, LGALS9, LGALS9B, LGALS9C, LGI2, LHX2, LILRB5, LIMA1, LIMCH1, LIMD2, LIN7A, LINGO1, LIPA, LMNB1, LMO2, LMTK1, LRATD2, LRGUK, LRP3, LRRC20, LRRC34, LTA4H, LTV1, LURAP1, LYNX1, LYPD1, LYVE1, M1AP, MAD2L1, MAG, MAGI3, MAN1C1, MANSC1, MANSC4, MAP3K3, MBNL3, MBOAT1, MCCC2, MCM10, MCM3, MCM4, MCM6, MCM8, MDN1, MEF2C, MERTK, METAP1D, METTL8, MISO1, MKI67, MLF1, MNAT1, MND1, MNDA, MPC1, MPEG1, MPHOSPH9, MRC1, MRGPRF, MRO, MRPL1, MRPL3, MRPS27, MRS2, MS4A6A, MSH2, MSR1, MSTO1, MTAP, MTARC1, MTARC2, MTHFD1, MTMR1, MYBBP1A, MYBL2, MYCBP, MYO7A, MYOZ1, NAA15, NAA16, NAIP, NBEA, NCAPD3, NCAPG, NCAPH, NDC80, NDUFAF2, NDUFAF4, NDUFAF6, NDUFAF8, NEIL3, NEK2, NFATC2, NFIA, NHSL2, NINL, NIPSNAP3A, NLN, NLRP12, NMNAT3, NMRK2, NOL12, NOL6, NOL8, NOM1, NOP16, NOP2, NOP9, NPL, NPM3, NPTX2, NRGN, NRROS, NT5M, NUDT16, NUDT7, NUF2, NUP210, NUP93, NUSAP1, NWD1, NYNRIN, OIP5, OSBP2, OSGEPL1, OTUB2, OTUD6B, OXER1, OXNAD1, P2RY13, P2RY2, P2RY6, P2RY8, PADI2, PALD1, PANK1, PAQR8, PARD3B, PARP1, PARVG, PASK, PBK, PCDHGA10, PCDHGB4, PCLAF, PCYOX1L, PDCD11, PDE7B, PDK4, PEAK3, PEG3, PER3, PFAS, PFKFB2, PGBD5, PHOSPHO1, PIGW, PIMREG, PKMYT1, PLCB2, PLEKHH1, PLK4, PLXDC2, PMFBP1, PNPLA7, PNPO, PNPT1, POGLUT2, POLA1, POLE2, POLQ, POLR1A, POLR1B, POLR3E, POLR3K, POP1, PPARGC1A, PPARGC1B, PPIL1, PPIP5K2, PPM1E, PPP1R9A, PRADC1, PRAM1, PRC1, PRDM11, PRKACB, PRKCA, PRKDC, PRMT6, PROX2, PRR11, PRR15, PTPN13, PUS7L, PVALB, PYCR3, PYHIN1, PYROXD2, QRSL1, RAB11FIP4, RAB36, RAB40B, RAB7B, RAB9B, RAD51, RAD54L, RADX, RAPGEF3, RASGRF1, RASL11B, RCBTB1, RCCD1, RECQL4, REEP1, REPS2, RFC3, RGMB, RGS18, RHOBTB1, RHOBTB2, RHPN1, RIMBP3, RIN2, RIOX2, RNASEL, RNF125, RNF128, RNF166, RPP40, RPS6KL1, RPUSD2, RRM2, RRP15, RRP9, RRS1, RTEL1, RTL5, RTN1, RTN4IP1, RTN4R, RUMY2, RUVBL1, S100A16, S1PR1, SACK1D, SAMD13, SAMHD1, SAPCD2, SARDH, SARS2, SCFD2, SCIMP, SCIN, SCN9A, SCUBE2, SDAD1, SELENOP, SFXN2, SGO1, SH3RF2, SHC4, SHCBP1, SHISA2, SHROOM4, SIGLEC16, SIRPD, SIT1, SKA1, SKA3, SKAP1, SKP2, SLAIN1, SLAMF6, SLAMF8, SLC10A7, SLC12A9, SLC17A7, SLC18B1, SLC22A16, SLC25A12, SLC25A35, SLC27A2, SLC28A3, SLC29A3, SLC2A10, SLC2A8, SLC38A12, SLC39A10, SLC46A1, SLC46A2, SLC4A8, SLC6A7, SLC8A1, SLCO2B1, SLCO4C1, SLFN11, SLFN12, SLFN13, SMAD1, SMARCAD1, SMYD5, SNED1, SNPH, SNRNP25, SNX7, SOX8, SPAG16, SPARC, SPATA12, SPC24, SPC25, SPIC, SPIDR, SPIN2B, SPIN4, SPN, SPON2, SPOUT1, SPTBN2, SPTLC3, SRM, SRPRB, SSX2IP, ST6GAL1, ST8SIA5, STAB1, STMN1, STUM, STXBP4, SUCNR1, SUOX, SV2B, SYT1, SYTL1, TACC3, TAFA3, TAMM41, TANC1, TANGO6, TASL, TASP1, TBCCD1, TCHP, TDO2, TEDC2, TESC, TET1, TEX14, TEX2, TFB2M, TFCP2L1, TGFBI, THADA, TIGAR, TIPE2, TIPE3, TLE2, TLN2, TLR3, TLR5, TLR7, TMC8, TMEM117, TMEM119, TMEM121B, TMEM130, TMEM151A, TMEM177, TMEM191B, TMEM192, TMEM201, TMEM235, TMEM236, TMEM37, TMEM45B, TMEM52, TMEM63C, TMEM86A, TMEM97, TMPRSS5, TMTC4, TNFRSF21, TNFSF18, TNFSF4, TNFSF8, TOP2A, TP53INP1, TPCN1, TPM2, TPX2, TREM2, TREML1, TRERF1, TRIM14, TRIM22, TRIM34, TRIM58, TRIM59, TRIP13, TRMT9B, TROAP, TSEN2, TSLIG3A, TSPAN11, TSPAN15, TSPAN17, TSPAN32, TTC27, TTC5, TTF2, TTK, TTLL11, TWNK, TXLNB, TXNDC16, TXNRD3, UBASH3B, UBE2C, UBE2T, UBE3D, UGT3A1, UHRF1, UNC5A, URB1, URB2, USP46, UTP15, UTP20, VANGL1, VARS1, VAT1L, VCAM1, VIPR1, VIT, VPS26B, VPS36, VPS50, VSIG2, VSIG4, VSNL1, VWF, WDR11, WDR12, WDR3, WDR35, WDR4, WDR62, WDR83, WFS1, WIPF3, XK, XKR3, XRCC2, ZBED3, ZDHHC14, ZFP69B, ZGRF1, ZMAT3, ZMYND19, ZNF114, ZNF135, ZNF253, ZNF287, ZNF35, ZNF366, ZNF367, ZNF391, ZNF486, ZNF491, ZNF512, ZNF540, ZNF618, ZNF677, ZNF678, ZNF69, ZNF704, ZNF711, ZNF77, ZNF85, ZNF93, ZNHIT6, ZSCAN31, ZWINT

Column: NIHMS1751634-supplement-3.xlsx-downregulated_genes-Gene_name
Caption: least two-fold with adjusted p values less than 0.001 (Figure 3B; Data S1 and **S2**)
Genes (965): AARSD1, ABCB9, ABCC8, ABCD2, ABCE1, ABHD10, ABHD2, ABI3, ACACA, ACAD8, ACE, ACKR2, ACKR4, ACOT7, ACOX2, ACSM5, ACTA2, ADAM22, ADAMTS15, ADAMTS6, ADAMTS8, ADAT2, ADCK1, ADD2, ADGRA3, ADISSP, ADORA1, ADORA3, ADRA2B, AKAP19, ALDH1B1, ALDH3A2, ALDH5A1, ALK, ALKBH8, AMDHD1, AMER1, AMIGO1, AMOTL1, ANAPC1, ANAPC7, ANGPT1, ANGPT4, ANKRD13B, ANKRD63, ANKS6, ANLN, ANO5, ANOS1, APEX1, APOBEC3B, AQP8, ARHGAP11A, ARHGAP15, ARHGDIB, ARHGEF28, ARMC6, ASB13, ASF1B, ASPM, ASPNAT, ASRGL1, ATAD3A, ATAD3B, ATIC, ATM, ATP2B2, ATP2B3, ATP8B1, ATP9A, ATR, AURKB, AWAT2, B3GALNT1, BAG2, BARD1, BBS5, BCKDHB, BICD1, BICDL1, BIRC5, BIVM, BLNK, BRCA1, BRIP1, BUB1, BUB1B, C10orf105, C11orf21, C16orf89, C18orf54, C1QC, C1QTNF4, C1orf162, C2CD2, C5, C5orf34, C8orf33, CABLES1, CACNA2D3, CAD, CALCR, CALHM1, CALM2, CAMK2B, CAMKMT, CAND2, CAPN11, CARD11, CARD9, CASS4, CAVIN2, CC2D2A, CCDC102B, CCDC152, CCL2, CCL7, CCNA2, CCNB1, CCNB2, CCND2, CCNE2, CCSER1, CD101, CD163, CD163L1, CD180, CD1A, CD1C, CD1D, CD200R1, CD300LB, CD302, CD36, CDC20, CDC25A, CDC45, CDC6, CDC7, CDCA2, CDCA5, CDCA7, CDCA7L, CDCA8, CDH1, CDH13, CDH5, CDK1, CDKN3, CDR2, CDT1, CEBPA, CENPA, CENPE, CENPF, CENPH, CENPI, CENPK, CENPM, CENPP, CENPU, CENPV, CENPW, CEP55, CEP78, CEP83, CERKL, CERS1, CFAP61, CFAP97, CHAC2, CHN2, CHRD, CHST13, CHTF18, CIITA, CIP2A, CIROZ, CKAP2L, CLCN4, CLCN5, CLEC10A, CLIC6, CLSPN, CLSTN3, CMBL, CMKLR1, CMSS1, CMTM8, CNTRL, COL23A1, COLQ, COPG2, COQ3, COTL1, CPAP, CPNE9, CR1, CRHR2, CROT, CRTAM, CRYBB1, CTDSPL, CTPS1, CTU2, CXADR, CYP19A1, CYP2U1, CYP4V2, CYP4X1, CYSLTR1, DAPL1, DCAF13, DCLK2, DCLRE1A, DDIAS, DDO, DDX10, DDX28, DEF6, DEPDC1, DEPDC1B, DEPDC7, DGLUCY, DHRS4L2, DHX35, DHX57, DIAPH3, DLGAP3, DLGAP5, DNA2, DNAAF10, DNAH14, DNAI3, DNASE1L3, DNASE2B, DOLPP1, DPH2, DPH5, DRC10, DSCC1, DTL, DUS2, DUSP19, DYNC1I1, DYNC2H1, DYNLT5, E2F1, E2F2, E2F8, EARS2, EBNA1BP2, EDA, EDA2R, EDDM13, EEF2K, EEF2KMT, EFR3B, EHHADH, EIF2B3, ELAC2, ELOVL5, ELP1, EME1, EML6, EMX1, ENC1, EPHB6, EPHX4, ERCC2, ERCC6L, ERCC8, ESCO2, ETNK2, ETV5, EVL, EYA2, F13A1, FA2H, FAIM2, FAM111B, FAM124B, FAM131B, FAM78A, FAM81A, FAM86B1, FANCA, FANCB, FARSB, FAT1, FBP1, FBXO38, FCER1A, FCGBP, FCGR1A, FCMR, FCN1, FCRL6, FDXACB1, FECH, FFAR4, FGD2, FGD4, FGD5, FGL2, FKBP5, FKBP7, FKTN, FLI1, FLRT2, FMO1, FN1, FOXM1, FOXO6, FPR1, FPR3, FRMD4A, FSAF1, FUT7, FYB1, GAL3ST4, GALM, GALNT12, GALNT5, GALNT9, GAS7, GASK1A, GATM, GCNT1, GCSH, GDAP1, GEN1, GFI1, GFM1, GGTA1, GIMAP1, GIMAP2, GIMAP4, GIMAP6, GIMAP7, GINS1, GINS2, GLMN, GLYAT, GPA33, GPAT2, GPATCH4, GPD1, GPD1L, GPLD1, GPR27, GPR34, GPR65, GPR82, GPR85, GRIN3A, GSDMA, GSG1, GTF2H2, GTSE1, GUF1, HACD2, HADH, HAGHL, HAMP, HASPIN, HEATR1, HEATR3, HELLS, HERC2, HGF, HGH1, HHEX, HIBCH, HIVEP3, HJURP, HK3, HLA-DMB, HMBS, HMMR, HOXB6, HPGDS, HRH2, HRH4, HS3ST1, HS3ST2, HS6ST1, HSD17B10, HSPA8, HSPB8, HTR2A, HVCN1, IFI44, IFIT1, IFIT2, IFRD2, IFT122, IGFLR1, IGSF21, IGSF22, IGSF6, IKBKE, IL21R, IL27RA, IMPA2, IMPACT, INKA1, INKA2, INPP4A, INSM1, IPCEF1, IPO11, IRAG1, IRAG2, IRAK1BP1, IRS1, ISM1, ISOC2, ITGA11, ITGA3, ITGA4, ITGA6, ITPRIPL1, IVD, JPH4, KAT2A, KATNAL2, KCNA2, KCNAB1, KCNF1, KCNJ1, KCNJ2, KCNJ5, KCNMA1, KCNQ4, KCNQ5, KCTD1, KCTD12, KDM8, KDR, KEL, KIAA0513, KIAA0586, KIAA1210, KIAA1549, KIF11, KIF14, KIF15, KIF18A, KIF18B, KIF20A, KIF20B, KIF21A, KIF22, KIF23, KIF24, KIF2C, KIF4A, KIFC1, KLHL20, KLHL32, KLHL42, KLK13, KLRG1, KNL1, KNOP1, KREMEN2, KRT79, L3HYPDH, L3MBTL2, LDLRAP1, LETM1, LGALS2, LGALS9, LGALS9B, LGALS9C, LGI2, LHX2, LILRB5, LIMA1, LIMCH1, LIMD2, LIN7A, LINGO1, LIPA, LMNB1, LMO2, LMTK1, LRATD2, LRGUK, LRP3, LRRC20, LRRC34, LTA4H, LTV1, LURAP1, LYNX1, LYPD1, LYVE1, M1AP, MAD2L1, MAG, MAGI3, MAN1C1, MANSC1, MANSC4, MAP3K3, MBNL3, MBOAT1, MCCC2, MCM10, MCM3, MCM4, MCM6, MCM8, MDN1, MEF2C, MERTK, METAP1D, METTL8, MISO1, MKI67, MLF1, MNAT1, MND1, MNDA, MPC1, MPEG1, MPHOSPH9, MRC1, MRGPRF, MRO, MRPL1, MRPL3, MRPS27, MRS2, MS4A6A, MSH2, MSR1, MSTO1, MT-ATP6, MT-ATP8, MT-CO3, MT-CYB, MT-ND1, MT-ND2, MT-ND3, MT-ND4L, MT-ND5, MTAP, MTHFD1, MTMR1, MYBBP1A, MYBL2, MYCBP, MYO7A, MYOZ1, NAA15, NAA16, NAIP, NBEA, NCAPD3, NCAPG, NCAPH, NCOR2, NDC80, NDUFAF2, NDUFAF4, NDUFAF6, NDUFAF8, NEIL3, NEK2, NFATC2, NFIA, NHSL2, NINL, NIPSNAP3A, NLN, NLRP12, NMNAT3, NMRK2, NOL12, NOL6, NOL8, NOM1, NOP16, NOP2, NOP9, NPL, NPM3, NPTX2, NRGN, NRROS, NT5M, NUDT16, NUDT7, NUF2, NUP210, NUP93, NUSAP1, NWD1, NYNRIN, OIP5, OSBP2, OSGEPL1, OTUB2, OTUD6B, OXER1, OXNAD1, P2RY13, P2RY2, P2RY6, P2RY8, PADI2, PALD1, PANK1, PAQR8, PARD3B, PARP1, PARVG, PASK, PBK, PCDHGA10, PCDHGB4, PCLAF, PCYOX1L, PDCD11, PDE7B, PDK4, PEAK3, PEG3, PER3, PFAS, PFKFB2, PGBD5, PHOSPHO1, PIGW, PIMREG, PKMYT1, PLCB2, PLEKHH1, PLK4, PLXDC2, PMFBP1, PNPLA7, PNPO, PNPT1, POGLUT2, POLA1, POLE2, POLQ, POLR1A, POLR1B, POLR3E, POLR3K, POP1, PPARGC1A, PPARGC1B, PPIL1, PPIP5K2, PPM1E, PPP1R9A, PRADC1, PRAM1, PRC1, PRDM11, PRKACB, PRKCA, PRKDC, PRMT6, PROX2, PRR11, PRR15, PTPN13, PUS7L, PVALB, PYCR3, PYHIN1, PYROXD2, QRSL1, RAB11FIP4, RAB36, RAB40B, RAB7B, RAB9B, RAD51, RAD54L, RADX, RAPGEF3, RASGRF1, RASL11B, RCBTB1, RCCD1, RECQL4, REEP1, REPS2, RFC3, RGMB, RGS18, RHOBTB1, RHOBTB2, RHPN1, RIMBP3, RIN2, RIOX2, RNASEL, RNF125, RNF128, RNF166, RPP40, RPS6KL1, RPUSD2, RRM2, RRP15, RRP9, RRS1, RTEL1, RTL5, RTN1, RTN4IP1, RTN4R, RUMY2, RUVBL1, S100A16, S1PR1, SACK1D, SAMD13, SAMHD1, SAPCD2, SARDH, SARS2, SCFD2, SCIMP, SCIN, SCN9A, SCUBE2, SDAD1, SELENOP, SFXN2, SGO1, SH3RF2, SHC4, SHCBP1, SHISA2, SHROOM4, SIGLEC16, SIRPD, SIT1, SKA1, SKA3, SKAP1, SKP2, SLAIN1, SLAMF6, SLAMF8, SLC10A7, SLC12A9, SLC17A7, SLC18B1, SLC22A16, SLC25A12, SLC25A35, SLC27A2, SLC28A3, SLC29A3, SLC2A10, SLC2A8, SLC38A12, SLC39A10, SLC46A1, SLC46A2, SLC4A8, SLC6A7, SLC8A1, SLCO2B1, SLCO4C1, SLFN11, SLFN12, SLFN13, SMAD1, SMARCAD1, SMYD5, SNED1, SNPH, SNRNP25, SNX7, SOX8, SPAG16, SPARC, SPATA12, SPC24, SPC25, SPIC, SPIDR, SPIN2B, SPIN4, SPN, SPON2, SPOUT1, SPTBN2, SPTLC3, SRM, SRPRB, SSX2IP, ST6GAL1, ST8SIA5, STAB1, STMN1, STUM, STXBP4, SUCNR1, SUOX, SV2B, SYT1, SYTL1, TACC3, TAFA3, TAMM41, TANC1, TANGO6, TASL, TASP1, TBCCD1, TCHP, TDO2, TEDC2, TESC, TET1, TEX14, TEX2, TFB2M, TFCP2L1, TGFBI, THADA, TIGAR, TIPE2, TIPE3, TLE2, TLN2, TLR3, TLR5, TLR7, TMC6, TMC8, TMEM117, TMEM119, TMEM121B, TMEM130, TMEM151A, TMEM177, TMEM191B, TMEM192, TMEM201, TMEM235, TMEM236, TMEM37, TMEM45B, TMEM52, TMEM63C, TMEM86A, TMEM97, TMPRSS5, TMTC4, TNFRSF21, TNFSF18, TNFSF4, TNFSF8, TOP2A, TP53INP1, TPCN1, TPM2, TPX2, TREM2, TREML1, TRERF1, TRIM14, TRIM22, TRIM34, TRIM58, TRIM59, TRIP13, TRMT9B, TROAP, TSEN2, TSLIG3A, TSPAN11, TSPAN15, TSPAN17, TSPAN32, TTC27, TTC5, TTF2, TTK, TTLL11, TWNK, TXLNB, TXNDC16, TXNRD3, UBASH3B, UBE2C, UBE2T, UBE3D, UGT3A1, UHRF1, UNC5A, URB1, URB2, USP46, UTP15, UTP20, VANGL1, VARS1, VAT1L, VCAM1, VIPR1, VIT, VPS26B, VPS36, VPS50, VSIG2, VSIG4, VSNL1, VWF, WDR11, WDR12, WDR3, WDR35, WDR4, WDR62, WDR83, WFS1, WIPF3, XK, XKR3, XRCC2, ZBED3, ZDHHC14, ZFP69B, ZGRF1, ZMAT3, ZMYND19, ZNF114, ZNF135, ZNF253, ZNF287, ZNF35, ZNF366, ZNF367, ZNF391, ZNF486, ZNF491, ZNF512, ZNF540, ZNF618, ZNF677, ZNF678, ZNF69, ZNF704, ZNF711, ZNF77, ZNF85, ZNF93, ZNHIT6, ZSCAN31, ZWINT
